Paper: PMC9743531
Source: Rummagene, which extracts columns of genes from supplementary tables. Genes are given as human symbols even where the study used another organism, and not in the table's order.

Column: 12935_2022_2811_MOESM9_ESM.xlsx-TOT-GENE-LIST-GENE
Caption: gene expression analysis in NIM1-T23 clone compared to NIM1-EV control allowed the identification of 2**9**  Additional file 9: Table S8. Supervised gene expression analysis results in NIM1-T23 versus NIM1-EV clones. List of 290 differentially expressed genes in NIM1-T23 (expressing a high level of TIMP3 protein) and NIM1-EV (control empty vector) triplicates by Rank product at PFP < 1% and FC > 2 or < − 2. Up- and down-regulated genes are ordered according to absolute value of FC
Genes (232): AADAC, ABCA1, ABHD3, ABI3BP, ACAA2, ACSL5, ADAMTS1, ADAMTS6, AHNAK2, AKAP6, AMIGO2, ANKRD1, ANKRD30B, ANO2, AOX1, ARHGAP15, ARHGAP42, AURKA, B3GNT5, BASP1, BEX1, C1orf116, CA9, CADM1, CALB2, CALD1, CALHM5, CCBE1, CCL2, CD274, CD5L, CDH4, CFAP251, CLMN, CNKSR2, CNNM1, COL8A1, CPA4, CPEB2, CTSO, CXCL8, CXCR4, CYP2E1, DDIT4, DKK1, DMBT1, DSEL, DYDC2, EDIL3, EDNRA, EGR1, EHD2, ENPP1, EPAS1, EPHA3, ERVV-2, F2R, F2RL1, FABP6, FAM24B, FBN1, FLG, FLI1, FMNL2, FOS, FOXC2, FOXL1, FRMD5, FSTL5, GABRA3, GABRG3, GALC, GAS1, GJA1, GPER1, GPNMB, GPR183, GPR65, GRAMD1B, H4C13, HAS2, HBEGF, HEG1, HES1, HJURP, HMGCS1, HOXD10, HSF2BP, HSPA1B, HTN1, HTN3, IGFBP7, IL11, IL17RD, IL1A, IL24, INSYN2B, ITGB8, KCNIP3, KCNMA1, KLF9, KYNU, LAMA5, LAMB3, LHX1, LIPG, LMCD1, LPAR5, LRRC37A3, LSAMP, LUM, LURAP1L, MAGEB10, MAGEC2, MAP3K9, MARCHF3, MARCHF4, MCTP2, MDK, MFAP5, MGAT4A, MITF, MMP1, MMP2, MRPL52, MT1A, MUC15, MYLIP, NDNF, NEDD9, NEFL, NEXN, NFKBIZ, NKX2-1, NMNAT2, NNMT, NOS1, NR4A1, NR4A2, NR4A3, OIT3, PACS1, PAG1, PCDHB6, PCDHB8, PDE10A, PDK4, PDLIM1, PLAT, PLEKHA2, PLPP4, PLXNA2, POTED, PPM1H, PPP2R2C, PPP4R3C, PPP4R4, PRKD1, PRTFDC1, PRUNE2, PSG1, PTPN22, PTPRD, PXDN, RARB, RDH10, RFPL4AL1, RNASE4, ROBO2, RTL1, RUMY3, SAMD15, SCD5, SCN9A, SEMA3C, SERPINA5, SERPINB7, SERPINE1, SERTAD4, SETBP1, SGK1, SHISA9, SLC14A2, SLC16A12, SLC1A3, SLC44A1, SLC4A4, SLCO4A1, SLIT2, SMOX, SORBS2, SORCS1, SPMIP4, SPP1, SRGN, ST3GAL1, ST8SIA4, STATH, STC1, STC2, SULT1E1, SVIL, SYNGR1, TENM3, TFAP2C, THRB, THSD4, TIMP3, TIMP4, TLL2, TM4SF1, TMEM132D, TMEM158, TMEM216, TMPRSS15, TNFAIP3, TOX, TOX2, TP53INP1, TRABD2A, TRIB2, TSPAN2, TSPAN7, TXNIP, UACA, VCAN, VSNL1, WSCD1, ZBED2, ZNF117, ZNF185, ZNF320
